Source: Rummagene, which extracts columns of genes from supplementary tables. Genes are given as human symbols even where the study used another organism, and not in the table's order.

Genes (8): SMAD3, SOX9, INHA, SMAD2, YBX2, FOXL2, ACTB, FOXO1
Column: cells-12-02717.nxml--Name
Caption: serum, and incubated with primary antibodies overnight at 4 °C in a moisture chamber (**Table 1**)  Primary antibody informationACTBFOXO1FOXL2GFPHAINHAMSY2Non-phospho CTNNB1Phospho-SMAD2Phospho-SMAD3SMAD2SMAD3SOX9

Paper: PMC10706251
